Source: Rummagene, which extracts columns of genes from supplementary tables. Genes are given as human symbols even where the study used another organism, and not in the table's order.

Genes (2366): EXOSC1, H2BC18, LACTB, SRSF5, OGT, NAGK, RPN2, H2AC25, RDX, SMARCA2, PISD, DDX56, THOC6, H3C3, ELL, NVL, SPTY2D1, ATP1A4, SCCPDH, FREM3, PLOD3, ILF3, PRPF38A, KIF20B, GRPEL1, FUS, UTP14A, SKIC8, PPIAL4E, CTAGE9, ATP5F1C, EIF2AK4, MOB1B, YTHDF3, TARBP2, THOC5, DDX54, APC, MYO1A, AGO1, H2BC9, MRPL44, EDF1, DNAH11, MRPS2, CCDC137, GSN, RPS17, MAX, ZCCHC17, TFAM, PRKRA, SEPHS2, STK38, CNOT3, ADRM1, UBA1, G3BP2, NOLC1, SMG6, H4C6, SMNDC1, TRIM3, SUPT5H, MED27, APEX1, IPPK, NTPCR, HUWE1, GUF1, TRIM24, PRDM2, MED13, SEC14L6, TRIM25, MAPK6, ZNF516, CSNK1A1, CLUH, PPIL3, RBM3, PARP2, ACTN4, AMBRA1, AFG2B, DARS2, TUBA8, CEP290, PFN1, TBC1D10A, KRT75, MED20, PRPSAP2, KIF20A, DIS3, TTC5, IFRD2, RUVBL1, HEXIM1, TET2, RTRAF, EIF5AL1, COXFA4, TMA16, PSMC4, CHD6, ASH1L, CCDC124, GCN1, BUB3, SLC25A11, FXR1, HNRNPLL, KLHL15, GSTO1, RRP1B, MED12, HARS1, CDC7, NCAPG2, KPTN, PRDX2, USO1, DHX15, HNRNPA3, HMG20A, PSMD11, COPA, SRSF1, SRP14, MAFG, SF3B5, PHF14, TRIML1, NDUFS1, PPIL4, DNAJB1, DNAJA1, MMS19, MRPS35, RBM19, RTEL1, UBR5, MYO1D, PSMC6, RASAL2, TERF2, GTF3C6, IPO7, SPCS3, WDR48, DDX3X, KRT79, SPIN3, SON, H1-2, CDK13, H4C13, CBR1, SEH1L, PIP5K1A, MICU1, CHAF1A, GOPC, BAG2, TBL2, ANO4, NACA2, DNAJA3, PDCD6IP, VIM, CCDC88A, RAD50, NOP10, KPNA6, AQR, SRPRB, AFG3L2, DDX50, DNAJC7, PRKAR1A, LARP1B, GSTP1, GOT2, PHIP, SRSF10, EEF1A2, YME1L1, DNAJB6, RBPJ, SMARCD2, KRI1, CD2AP, NFE2L2, H2BC3, LRRC59, FAT3, MSH2, MCM6, VRK1, DSN1, SENP3, PPP2R1A, CHD7, H2AC13, ZNF512B, FANCI, FBXL19, ZCCHC9, SPTAN1, ALYREF, SLC25A22, CDV3, ATXN2L, TFIP11, DDB1, MYO1B, SPIN2B, KEAP1, TRIB1, SUCLG1, ICE2, RAPGEF6, RPS24, NME2, MCM5, GRWD1, FAHD1, KDM4D, KIF4A, ZFR, RPRD1A, TDRD3, DSP, UPF1, KIF2B, SUPV3L1, DONSON, GNL3, TPRKB, DHX34, EIF2S1, NOB1, DNAJC13, RPS4Y1, SNRNP40, PDHA1, DNAJC2, ELAVL2, THYN1, POLRMT, CLTC, EI24, BLZF1, RPS25, ASB3, MCAT, KIF1C, C1QBP, RRP12, SAFB2, RPL22, DDX6, WDR26, MRPS23, TIMM50, AKAP8, ZBTB2, PARP1, ELOB, EIF3E, CNOT2, AURKA, NAT10, CNOT8, SRSF3, CCT3, TPP2, SLC25A6, FUBP3, KIFC1, METAP1, NPM1, TAF7, TCAF1, LSM14A, DNMT3B, RNF114, KLHL5, P4HA1, PPIB, URI1, CSTF2, SRPK2, POLR1E, MORC1, EEF2, RPS16, TOPBP1, USF1, RFC4, SRSF9, SF3B3, SMC1A, SNRPC, RPP38, KDM5B, MAPKAPK5, NFX1, PRICKLE1, EIF5A2, SNW1, HSPA9, APOBEC3B, RPL13A, CLASP2, H3C4, RPL18, CEP43, ETF1, RPS21, MTA2, DYNLT1, ODR4, NOL9, VDAC3, MRPS26, AP1M1, WRAP53, RBBP5, SLC25A16, CUL5, SLC25A5, EPB41L5, DHX38, SNRPA, AAAS, USP48, USPL1, INO80E, SLF2, SDCBP, AKAP13, EIF4A1, SEC63, XPC, NAA10, NUP133, DHX29, CDK4, ADNP, RAD21, NCBP3, HSF2, TSR2, TXLNA, TXLNG, CORO6, KIF18B, RCN2, SPIN1, HNRNPA1L2, ATAD3A, EDRF1, PRPF6, PABPC1, SART1, ATAD2B, LARS2, HDAC2, SND1, INTS3, H3C10, LPCAT2, RNF2, XRN2, RPL15, RBM17, SRSF6, ASB7, MYO1C, ARHGEF26, POLG, PRPSAP1, PGAM5, TRPA1, RNF169, CDK9, GTF2F1, KRT1, VDAC2, HSPE1, NSD2, RPS20, ACTR1B, HMGB1, MTPAP, ALDOA, ZCCHC12, PDS5B, PHAX, SMCHD1, PSMD13, PPIL2, SSBP4, RPL24, ILF2, ATP5PO, OR4F29, YTHDF1, ZDBF2, FRG1, EIF2B1, EIF3CL, DYNLL1, CDKN2A, RPLP0, TUBA1B, RFC2, PLD2, SNRPD1, PSMC1, NOL6, PSMD3, MARK2, SAMSN1, ACTG2, PRXL2C, EIF2B5, PPP1CC, RPL7, LUC7L3, ABCA4, SRCAP, DROSHA, HADHA, MORC2, DDX21, TARDBP, OTUD4, EIF4A3, COPB1, BANP, MRPS25, SF3B2, BTF3, PRMT1, PTS, LIG3, HNRNPDL, ATG13, NF1, RBMX, KRT25, MAPK4, ALG5, H2AC15, XRN1, PPP2CB, PRPS1, DNAJB12, C1orf122, POLR2G, RBM23, RPL32, ZCCHC8, H2BC5, POU2F1, RFC3, H3C13, KIF5C, GEMIN2, DNTTIP2, IQGAP2, ATP1A1, AIMP2, DPY30, SUZ12, LSG1, ZIC5, MRPL23, COPB2, ESYT1, TSFM, MYT1, HMGXB4, LRRC8A, ZBTB33, DDX46, NOM1, DENR, E2F3, TM9SF4, PIP5K1B, MSL2, EIF5, SSR1, EIF2B3, MRPL22, POLR2H, KLHL2, TAF6L, KHDRBS1, HLTF, H1-1, CBX2, UIMC1, TMA7, PIGS, RRP15, CLPX, THRAP3, ITGAM, CBX5, CDK12, LPCAT4, CCNE2, PRP4K, MBD3, CCP110, NHP2, KRT5, RPL4, NSA2, RIF1, SMG8, CUL4A, AK2, EIF3I, GTF2I, FAM133B, SAMHD1, RPL22L1, FAF2, STAG1, ALKBH5, AFF4, MRPS34, CTNNBL1, RBM15, JUP, SALL3, TOP3B, DHX30, ACTR1A, H2AC11, SPEN, PCBP2, SMC2, MBD4, NKAPD1, TELO2, ASH2L, CARNMT1, RPS18, ZNF280C, EIF3J, XRCC1, SIRT6, PFKFB3, MKI67, ASCC2, MYL6, ARL6IP4, NOMO3, SKP2, POLDIP3, MAGED1, TRIP4, DLAT, PBXIP1, KLF7, RCC2, CHEK1, EIF3L, RAB11FIP1, NDUFB10, TSPYL1, BCAP31, EMC4, TRIM11, CDC42, NSMCE1, CCT4, RPS19, H4C1, LIN37, BBS1, CBX3, RPL9, ZFP91, FKRP, NDUFA8, HNRNPH3, HMGA2, HNRNPAB, PRR14, TFCP2, DNAAF10, RAD51, IPO5, AP2A1, PGRMC1, IGF2BP1, FLNC, ESCO2, DHX57, NOP58, EXOSC5, MAZ, KMT5C, XRCC6, SLC25A31, ABCE1, DNAH17, TUBB6, MED4, UBAP2, PSMA6, LSM4, PELP1, ORC5, NME4, BARD1, ALDH3A2, HSPBP1, TRO, HSPA2, H2AC20, CENPU, KRT72, POLR2B, PCGF5, CCT2, FLII, SSR4, LONP2, DACH1, TXN, NUFIP1, HNRNPD, MYH10, RBM34, MPG, UFL1, SOS2, CDT1, ERP44, GNL3L, SUN2, RAE1, SF3B6, CUL2, MAFF, TRIM21, YWHAZ, CRKL, AGPS, SET, PLEKHH1, EXOSC7, CLIC1, H4C14, MYH14, RBM28, NSMCE4A, PCGF1, NOP2, FAM193B, ARHGAP11A, TULP3, MED17, H3C11, PTRH2, TUBB4A, PABPC3, DDX23, LIN7C, SSB, ERCC3, CKMT2, NOP53, L3MBTL3, RPF2, ASCC1, RAI1, NHEJ1, RBMXL3, H1-4, MEN1, CISD2, DEPDC1B, PTH, KIF22, RALGAPB, CHD1L, STT3A, RCC1, ZNF212, RPL7A, EID2, TRIM27, CHD5, RB1CC1, RFLNB, RFC1, KDM1B, PACSIN3, DDX39A, HSD17B10, EEF1G, DGCR8, RNF40, CBX1, POLR2E, KATNA1, MAGOH, EIF3M, KLHDC2, TTC21B, KRT2, DAZAP1, MEPCE, ZRANB2, GAS2L3, NKAP, ASNS, SERPINH1, PDIA4, TUBG2, MAP3K20, REXO5, AHCTF1, TUBB8, HP1BP3, RPS8, SMOC1, PRDX1, SFXN4, PHB2, EFTUD2, YEATS2, RIOX2, CDC5L, RACGAP1, PPP4C, CDC42EP1, MRPL42, TMTC3, RPS15A, H2AX, ENO1, NUFIP2, NELFB, NDUFA9, MIOS, CPSF2, EIF3K, PARK7, CCNA1, HYPK, ALG11, H1-0, TEDC1, SNRNP200, TRPC4AP, KRT6A, FBL, POLR1B, SYNCRIP, SLC25A17, L3MBTL2, CHTF18, ARCN1, CCDC47, EZH2, EED, FARSB, PTDSS1, QPCT, ACIN1, MAGED4, AIFM1, BYSL, RBM39, CDK1, BRCA2, ATP1A2, DCAF7, ANKFY1, HMMR, FBXO5, HCFC1, TAF2, RPL11, POLR2C, GTF3C3, RPL19, CUL1, PSMD12, HSD17B12, TRAPPC11, GMNN, EP400, FKBP3, ST18, DDX3Y, TSLIG3A, CSDE1, PSRC1, TAF6, PBRM1, KIF2C, PIAS4, ERH, KHSRP, MRPL40, ABCF2, KNOP1, FOXK1, BTRC, RBM14, MORF4L1, LARP7, ARID4B, RRBP1, MCRIP1, TRAPPC4, SNRPA1, PPM1D, H3C14, SFN, MECP2, DHX16, MRPL55, HNRNPA1, BCORL1, HDX, SHPRH, LARP4B, UTP20, BRPF3, TUBA3C, MYEF2, KDM2B, DDX24, ABCF1, H2BC12, H4C5, PPIAL4F, MCM3, PSMD10, U2SURP, GNL2, CDCA8, PSMD8, WDR82, KAT7, NELFCD, PRKAR1B, USP16, LRR1, AURKB, USP7, MED11, SREK1IP1, CHTOP, ATRX, CHSY1, EIF4B, ZNF48, HNRNPH1, ELAVL4, SETMAR, ATAD5, NONO, SGF29, PLEKHA5, LARP4, MED10, RPS26, SMN2, CALM2, NOMO2, UBE2D3, FBXO30, POLA1, MTMR1, COL5A1, ANXA5, DRAP1, NOP9, PRAME, KPNA5, ATP6V1A, DNAJB11, CTXN3, TOMM22, OSTC, ATP5F1A, LSM2, KMT2A, CAPZB, TFRC, PUF60, AKAP1, CTDSPL2, DHX37, RPL12, PSMA7, ACTC1, GCG, SMC3, TRRAP, SGO1, MRE11, TPR, OSBPL8, NMT1, PTOV1, SEL1L3, PRIM1, WDR74, H4C4, PRIM2, SLX9, CUL3, MINK1, GEMIN4, RSL1D1, TRIP11, RPL28, ETV3, EMC2, SLC27A4, ELOC, MYO9B, RSBN1, PNKP, RAD23B, NEURL4, SSRP1, AFF3, MRPL47, TUBB2A, CDCA7, RPL13, NMT2, PRMT5, ANKRD52, MYOM1, NXF1, PSMC2, MTHFD1L, HTATSF1, CHD2, LSM11, RPAP3, PPM1A, SEC16A, PAK1IP1, XRCC5, AGO2, KRT28, H2AC21, KRT10, DNMT1, MCM8, AP2B1, EIF3D, NOP14, WDR36, HNRNPA2B1, DNAJC21, YTHDF2, PCNP, CREBBP, TAF9, CLTCL1, SRSF7, PSMA4, KCTD5, POLR1G, CWF19L1, STT3B, JARID2, RPS29, OSBPL10, NOL7, PDIA5, GTF2H3, PCID2, ATP12A, CNOT1, AGO3, AKAP8L, PPP2CA, EIF4G2, PARD3, ZFC3H1, KRT71, RPL23A, TAF5L, USH1G, IARS2, MIF, EDC4, SESN3, ZNF691, DARS1, ACTA2, HMGB2, STUB1, U2AF1L4, AP3D1, CDK2, PDHB, GTF3C5, YWHAQ, CHPF, NSUN2, RPSA, DYRK1A, TARS2, SNRPB, SRSF4, YWHAB, ERCC2, FMR1, PRPF38B, FBRS, RAN, FARP2, HJURP, PUS7, LCOR, RPS28, FAM76A, EXOSC9, ZMYND11, GATAD1, PRKDC, EP300, TEX30, TOP2A, DYNC1H1, PRPF4, MED28, HBS1L, PPP1CB, ATP5F1B, SMAD3, C11orf98, DCAF8, KPNA1, ECT2, ATP6V1D, ZNF609, MOB4, HNRNPF, TRIM28, EIF5A, ASPH, PSMD14, TRA2A, KIF5A, RPS27A, H2BC21, OLA1, NIPBL, TUBB, MRFAP1L1, KTN1, PRRC2A, AGO4, HSP90AB1, SRRT, RPS27, HSPA1B, LINGO4, PELO, RBM8A, E2F7, CEP70, MICU2, PARS2, UGT8, FLNB, RSF1, CHD8, EXOSC8, ZNF362, MED9, ADD1, DAPK1, OAT, IMPDH2, SMC4, PHKG2, ABI1, DCTN2, SRSF2, POLR1H, MPHOSPH10, NPEPPS, DKC1, TUBAL3, TOX4, EHHADH, PNO1, SRP19, KRT8, ARHGAP19, EPB41L4B, H2AC19, PSMD4, DGKE, ALDH1B1, TEFM, DDX10, RPUSD3, ZNF622, MTA1, CCDC71, HMGN5, H2BC26, GEMIN5, ENO2, CGGBP1, MOV10, COLGALT1, ZC3H11A, APOBEC3C, SRP72, MED1, TUBG1, PHC2, MED6, ALDH18A1, WDR12, MACROH2A1, SMARCE1, IQCB1, ROCK1, MTREX, MAT2B, PRKAA1, ATAD2, RPLP2, H2AZ2, ACTR6, ZC3H7A, DLGAP5, SSBP3, NOL11, MRPS7, EXOSC4, RELCH, SGPL1, YBX2, QSOX2, MAP1S, ZKSCAN2, CPVL, PTGES3, OIP5, H3C12, TAF5, CSNK2A2, NUDT21, ZNF24, PSIP1, TIA1, CSNK2A3, G3BP1, ING5, PIMREG, DCUN1D5, STOML2, PEF1, HELLS, H2AC18, BRCC3, DBN1, MYH9, GPATCH8, RPL34, TENT4B, ZNHIT3, SRP9, SSBP1, AP2A2, KPNB1, DDX41, YES1, RPS13, MRPL37, EIF5B, AP2M1, EIF4E, TMEM9, PCBP3, PPP1R10, PSPC1, MLEC, DDX55, WDR24, RERE, EIF4G3, WDR77, RHOA, STON2, PRRC2C, NOMO1, BRIX1, YBX1, RBM42, OTX1, MRPS31, DCXR, SESN2, TLN1, TUBB4B, USP15, EGLN1, ARID3B, TOP2B, RPL29, COL11A2, CSNK2A1, IQSEC1, MED31, DECR1, CSNK1A1L, HELZ, CSE1L, EXOSC10, CPNE3, CHD1, DOCK7, NPM3, MED18, BAHD1, ACTG1, GTPBP10, POGZ, PAXBP1, EZR, H2AC4, ASTE1, SLC4A1AP, H1-3, PLRG1, PPHLN1, GIT1, RFC5, BCCIP, POLR2D, TCERG1, AGAP3, PLAC1, ZNF207, MXI1, FAU, ZNF598, SF3A1, INTS13, PSMC3, MBD1, FBXW11, TNRC6B, WBP11, DHX40, SMG1, THOC2, GLYR1, EIF4A2, DNAJA2, SOAT1, CELF1, STRN4, TERF2IP, AP3B1, NOP56, POLR1C, SNRPN, CCDC59, PSMD1, PDAP1, TSR1, H4C15, ATAD3C, ZNF281, WDR5, MDC1, NUCKS1, PNPT1, IMP4, CTCF, INTS4, WDR18, TRIP12, SPECC1L, FSIP2, IMP3, NFKB1, NAA35, MED25, TTLL4, DNTTIP1, CCAR2, KLHL17, HEATR1, SRBD1, RRP1, SPTBN2, SREK1, CKAP2L, AATF, PHF6, RMP64, AP1G1, MED16, RPL26L1, SMU1, ERCC6, YWHAE, H3C15, IPO4, H1-6, DDX51, EMG1, BRD2, TUBA1C, MTDH, LRWD1, MED15, EIF1, CKMT1B, MOGS, NELFA, PTBP1, ALG13, HSPA5, WDR3, CNOT6L, CCDC88C, BABAM2, CD2BP2, CMAS, DDX17, POLR1A, GIGYF2, ANKRD17, KAT2A, FAR1, ANKHD1, SRRM2, SMARCA1, FARSA, ZNF574, KIF1B, PSMD6, ZNHIT6, PPIF, H2BC11, CKB, SAMM50, H2AC1, CAPN1, H2AC6, STAU2, RBBP4, ING3, DAP3, CNOT12, RBL1, MYPOP, CBX8, KRT6C, WRN, EIF1B, LAS1L, SUB1, LBR, SFPQ, H3C8, RPL26, HNRNPK, MED29, NOL10, TEX10, DHX8, KIAA1549, SUPT7L, CCT5, OSBPL11, SLC5A6, EHMT1, GLCE, TYK2, TIAL1, MPHOSPH6, KPNA2, HNRNPH2, METAP2, CDK8, HNRNPM, HMGA1, H3C1, ZNF638, NUCLEOLIN, POLE, ACTBL2, NLN, EXOSC6, NOSIP, ZNHIT2, H2AC8, ZNF746, RAD54L2, EIF3B, SUPT16H, PSMB4, RPL7L1, DNAJC9, CLASP1, ARMC7, RPA1, RTCA, MAGED2, HADHB, PRDM1, USP4, CALM3, IK, MPHOSPH8, H2AC7, MED22, VDAC1, MGA, CDC42BPA, UTP14C, YEATS4, PDCD4, PLK1, KMT2B, GTSE1, GTF3C2, ATP1A3, SNRPE, LARP1, RB1, UPF3B, GTF2B, ZNF783, LONP1, KIF5B, ESCO1, NSD3, FEN1, C8orf33, RANBP9, CDC73, UTP4, PSMC5, MATR3, H2BC15, HNRNPL, TIMELESS, SUV39H1, EXOC1, TPST2, FBXL17, IRS4, MED26, KPNA4, MAP7D1, TCOF1, DDOST, ZC3H4, MBNL1, SPATS2, SRP68, NAA30, CCNB1, PROSER1, KDM2A, HMGB3, GTF2E2, AAR2, MRPS17, NEMF, CTAGE15, MAT2A, ELAVL1, IQGAP3, TNIK, EPRS1, HSPD1, EIF6, TPI1, HDAC1, STAU1, PPIA, SIX2, COA7, YWHAG, MAFK, WDR75, KRT76, CHAMP1, HSPA1A, ASCC3, TXNDC5, RPL10A, SETD3, DNAJC3, ABRAXAS1, CETN2, TAF4, NKRF, PRKAR2B, CORO1C, SSR3, GATAD2B, MTBP, GTF3C1, EEF1D, CDH4, NCAPD3, LRIF1, CSNK2B, PUM1, POP4, NKTR, RPL35, NCAPG, RPL10L, POLR3E, POTEE, CCDC106, TP53, LRRD1, ORC2, SIK3, PWP1, BANF1, ZNF830, VIRMA, EIF2D, NFRKB, RPL14, ACTB, RTCB, SLC25A3, ROS1, USP10, SARNP, POLR2A, UBTF, EIF1AX, C5orf24, DTL, RPS23, ACTL6A, ZNF593, RBMS1, AURKC, SEC61A1, WARS1, AGL, MARK3, TRMT2A, MYL6B, GADD45GIP1, H2AC14, KIF4B, MCM4, RPS12, EPB41, TICRR, NME1, CNOT10, PHF20L1, IQGAP1, NAF1, SDAD1, IPO11, TUT7, RARS1, FOCAD, BRPF1, SNAPC4, HNRNPUL2, SLAIN1, PPP1CA, DIDO1, RBL2, POLDIP2, STRBP, MRTO4, MED13L, KMT5A, C12orf43, OR4F21, EEF1E1, CAPRIN1, RPS3, TBL3, PHF2, HNRNPCL2, RBMXL1, RPL8, IVNS1ABP, FASN, RPS2, MED23, NAA15, DAPK3, TMC1, SKP1, GPATCH4, CDON, HACD3, CNP, DNAJC8, MTNAP1, MRPL17, XPO1, NIFK, ACTN1, RPS11, CPSF7, MCTS1, RCL1, PYCR1, DNMT3A, LRRC47, TTC13, ZNF57, PFDN2, VARS1, SAFB, MYCBP, RPN1, TTC3, TADA2B, IGF2BP2, PKM, RPS15, ORC3, ASPSCR1, ZNF592, AFG2A, FAM120A, TUBB2B, PUM2, SMARCC2, VPS39, SHMT1, POMGNT2, DNAJC11, TRIM33, ELOA, MRGBP, YWHAH, CLNS1A, RPL37A, BAZ1A, PRDX3, PCF11, SCAF8, INCENP, LUZP1, ZNF384, ORC6, YY1AP1, CTR9, MANF, DNAJC10, LRRC41, MED19, GAPDH, CCDC86, SUPT20H, GTF2H4, SEPHS1, BTF3L4, PFDN5, RBM10, TAB1, CCDC71L, GPI, CENPF, H4C9, TPT1, POLR3A, EIF3G, PAXIP1, COIL, MRPL12, CHID1, CCNT1, FAT4, EEFSEC, GPX4, STIP1, STRAP, CDC20, PPP1R12A, TCP1, SERBP1, USP39, DDX20, EIF1AY, NEB, MCM7, SKIC2, EIF4E2, EPB41L3, ARID1A, C1orf35, DDX5, NSUN5, STK38L, RING1, SLC25A13, TLK2, TIMM13, H2AC12, LIN28B, HSPA4L, NSL1, IFT20, GAR1, H4C12, HNRNPA0, CCT6A, MRPL11, RAB11FIP2, CCAR1, MGME1, CHM, POLD3, CEP170, DIMT1, SUV39H2, E2F6, MCM2, LTV1, KAZN, MSANTD3, PYM1, ZNF428, SCAF4, NDUFS2, CCNE1, BCL7B, CMSS1, DDRGK1, CTBP2, WDR76, PABPC1L2A, SNRPD3, DYNC1LI1, NAA25, PRPF31, NTHL1, RPL6, MED30, KRT9, RECQL, KLHDC3, PPIAL4D, CDC27, H4C16, EXTL3, INTS6, THOC3, RPP25L, COPRS, MTMR10, SF3B1, ORC1, NUSAP1, SLC35E1, MRPL41, RBM5, PIH1D1, ACAP2, MYBBP1A, TMPO, PABPC4, GTPBP1, RBM6, RPL3, STAR, SCML2, ORC4, TSLIG3B, RPS10, H4C2, SF3A3, EIF2S3, CEP170B, WARS2, CIZ1, SPINDOC, CDK19, EPC2, ARHGDIA, CHD9, NCDN, FKBP8, FOXC1, TRIR, PDS5A, NCLN, ZNF398, POTEI, TBL1XR1, SNRNP70, PIP5K1C, H1-10, HSPA6, KAT8, GLE1, RACK1, CENPE, PCBP1, HMOX1, SCRIB, DDX47, CDC123, PRPS1L1, MAGED4B, KANSL3, NAPA, ZNF768, PINX1, CENPV, CUTC, NARS1, TAF8, RPP30, HSPA1L, CANX, UBAP2L, CKAP5, NAP1L1, PIN1, QPCTL, HDLBP, KDM5D, PTCD3, P3H1, TFB1M, HNRNPR, HSPH1, HSPA4, RPLP1, PYCR2, PWP2, HDGFL2, PSMD2, EIF4G1, MAP1B, EMC10, OBI1, RANBP2, NOC4L, CHAF1B, CHPF2, RBM25, TADA1, VPS72, PCNA, EDC3, BAZ1B, PRDX6, GSR, DLST, KATNAL1, AP1B1, EAPP, APOBEC3D, RPL18A, GTPBP4, HNRNPCL3, ALDH2, OBSL1, P4HB, EIF3F, KMT5B, NUP155, H2AC17, CAMSAP3, EIF2AK2, SMTN, ESPL1, KAT6B, HNRNPU, EXOSC3, NUMA1, GPAM, SUPT6H, ECHS1, RPL23, TRAF4, POLR3B, PHOX2B, NEDD1, BCOR, CHERP, FTSJ3, MSN, RPL10, TP53BP1, SLBP, BIRC5, H3-5, MSI2, TUBA1A, TAGLN2, SHCBP1, DOCK6, TCF25, MRRF, DCTN4, FXR2, ZC3H15, EIF2A, TUBB3, ARHGEF2, EIF3A, CFAP99, RPL31, TSR3, SPATS2L, BRWD3, SPTB, RIOK1, PRKACA, MED12L, RYBP, RPS5, NUP205, ASPM, CEBPB, PRPF3, TMOD3, CDYL, EMC1, RPP40, NSMCE2, SF3A2, TMEM237, VRK2, IARS1, RBM4, MRPL49, UHRF1, TPX2, SRPRA, ZCCHC3, MED14, TLK1, CIRBP, YBX3, DR1, MED24, CNOT7, MACROH2A2, KDM1A, H2AZ1, MBTD1, ARHGEF40, MNT, PFAS, STAG2, TNIP2, NAPB, SMC5, SMARCAL1, BRD4, PHGDH, RBBP7, AHCY, TAF15, FBXO28, MYH11, FGR, LIN7A, MRPS18B, NFXL1, NELFE, FBXO3, HNRNPC, IMMT, LSM14B, LIN54, H2BC14, PHF10, RPL36, WDR55, SETSIP, EEF1A1, SLX4, DCAF1, EIF2S2, KRT27, EIF3C, CCT6B, EBNA1BP2, THOC1, MYT1L, BSG, HERC5, TMEM33, ABCB6, BRCA1, CSNK1G3, MDN1, SMARCB1, SHMT2, MEAF6, DDX1, ZCRB1, HAT1, PABPC1L, CEP192, ANAPC7, NSMCE3, UBE2S, SCAPER, SMARCC1, EEF1B2, TUBA3E, LUC7L, MCM3AP, RO60, KRT16, PAF1, TACC3, NAA40, BCAS2, APPBP2, BRWD1, PHKB, GART, H3-4, CDK17, SIX1, MCM10, KRT7, RPL30, MED21, TMEM131, ADAR, ATF4, SKIC3, VCP, PPWD1, RETSAT, IGF2BP3, HDGF, MAP3K7, ZNF22, DYNLL2, DCTN1, BMS1, AP3M1, CELF2, DPP3, MED8, WEE1, TRMT1L, PRDX4, CCT7, EWSR1, KIF23, PRCC, PSMB5, MRPL10, MED7, DHX36, KRT84, PEX14, MAP7D3, RPS9, GLUL, CCNA2, ISY1, MSH6, BCLAF1, YTHDC2, RPS27L, RPS4Y2, BRD3, SYNRG, ENO3, HMCES, CAD, PABPC1L2B, NCBP1, SNRPD2, RPL38, RNASEH2A, TRA2B, LLPH, NDUFS8, CTNND1, TADA3, KLHL7, ABCD3, HSP90B1, H2AC16, RPRD1B, GPKOW, DRG1, MAP4, TRMT112, RBMXL2, CCDC8, PHB1, CCNB2, ZMYM3, BCL7A, CYCS, SELENOH, RAVER1, SLC3A2, RPL5, ZBTB21, SF3B4, RPS7, EXOSC2, TSSC4, CDC23, MRPS27, DHX9, GTF3C4, H3C2, PHF8, WDR6, H2BC17, ACTA1, PES1, H3-3B, NOL12, H4C3, SEC61A2, NDC1, SUGP2, RBM27, ZC3H7B, HDGFL3, WDR59, SRSF11, NFYA, IFRD1, CFAP20, GOLGA3, LYAR, NAP1L4, FBXO21, MARK1, SLAIN2, TOE1, TUBA4A, CNOT9, NMNAT1, NBN, LRPPRC, KIF2A, CKMT1A, DEK, SNAP29, DMAP1, H3C6, TAOK2, CAND1, U2AF2, DAXX, PDGFRB, ROCK2, TAF9B, HSPA8, ESS2, ACTL6B, GATAD2A, WDR43, MRPL21, NOP16, MORF4L2, RSBN1L, PI4KA, POLR1D, FAM120C, MYO9A, CCNC, BRD7, BRD8, H1-5, MRPS22, PRPF8, KARS1, LDHB, IDE, CHD3, EIF3H, HOMER1, ACAD11, PDIA3, ABCB10, OR4F16, DDX4, SPIN4, CDCA5, HSD17B4, BOP1, TOP3A, SNRPG, FLNA, POTEF, CPSF6, RPS3A, RIMS4, REXO4, TWNK, COL11A1, PA2G4, PHAF1, IBTK, PRPF19, RPL21, EHMT2, SUPT3H, XAB2, JADE3, LUC7L2, MTF2, ZNF142, PABPC5, MFAP1, RPL27, SMARCA4, SRP54, H4C8, RCOR1, CSNK1E, PDCD11, EXO1, CC2D1A, TJP2, MSI1, H3-3A, H3C7, RPS4X, RPS14, CKAP2, EIF2B2, NT5E, CALM1, VRK3, PRPS2, NLRX1, SRPK1, CKAP4, ICE1, CPSF1, PRRC2B, SRRM1, CDKAL1, KPNA3, UHRF2, SOS1, OR4F3, RPL17, HSPB1, RPL27A, RBBP6, KIF11, FAM50B, MRFAP1, ATAD3B, KIF18A, CTNNB1, TOP1MT, PRC1, PSMD7, EXT2, AHDC1, CDC37, KAT6A, NFATC1, PBDC1, MAGOHB, U2AF1, CREB1, NSD1, AIMP1, PABPC4L, MIDEAS, EIF2B4, GON4L, POP1, PLOD1, CDC6, H2AJ, WAPL, SRPK3, LENG1, ZNF512, ZMYND8, SMARCA5, TOP1, ELAC2, SNRPF, PPM1B, CCT8, SLIRP, ZBTB24, SMC6, AARS1, DDX49, KAT5, SNRPB2, SCAF1, RUVBL2, PMPCB, AKAP11, HNRNPUL1, PPIL1, YAF2, KRT6B, USP11, H2BC13, GTF2H1, TUBA3D, NUP188, MDH2, KRT77, DDX18, ESYT2, SCFD1, DDX52, TSLIG2, VPS13D, HSP90AA1, TXNRD1, TECR, DDX39B, CDK3, KLHL35, TAF10, LDHA, CCNH, UBE2D2, H4C11, ATXN2, DSG2, SPTBN1, RPS6, RPL35A
Column: NIHMS2113409-supplement-3.xlsx-Table_S1-Name

Paper: PMC12560144
